Paper: PMC11148567
Source: Rummagene, which extracts columns of genes from supplementary tables. Genes are given as human symbols even where the study used another organism, and not in the table's order.

Column: mmc2.xlsx-Supplementary_Table_2-Unnamed_1
Genes (38): ARHGAP21, ATXN2L, BEX3, BOD1L1, C2CD3, CDKN2A, CREB5, DAG1, E2F7, ELP2, FASN, FLII, GSDMD, IGFBP7, INTS2, KRAS, LRRC47, LUC7L2, MRPS2, NAALADL2, NCOA6, NCOR1, NEDD1, PCNX1, PLEC, POLA1, PROS1, PTEN, RBM5, RERE, RPL10, RPL5, SEL1L, SFSWAP, STRAP, STXBP2, TIMELESS, URB1
